Paper: PMC7058526
Gene lists read by software from the paper's tables and supplementary files (Rummagene). Names were converted to human gene symbols, whatever the organism studied; row order is not kept.

Column: mmc1.docx-1-Unnamed_2
Genes (42): TOMM40L, ITIH2, C14orf180, PROS1, PRPS1, DNAJB12, CTAGE4, AZGP1, UBE2H, SYNPO2L, DRG1, SIRPB1, WDFY4, C1QB, CCDC141, PPP1R12C, LMNB1, SNRPC, SNRNP40, ANG, EHD3, ENPEP, F2, SNRPD2, APOA1, TTR, TGFB1I1, STRN, VPS26C, C3, RBM39, AFM, SORBS2, PON1, FGF1, TOM1L2, MTMR9, ACTL6A, CHMP4A, H2BC21, RAB31, SF3B3
